Source: Rummagene, which extracts columns of genes from supplementary tables. Genes are given as human symbols even where the study used another organism, and not in the table's order.

Genes (9): CCNB1, EPB41L3, ITGA4, NR3C1, PCK1, PTN, PTP4A3, THRB, TRIP13
Column: APJCP-21-3539.nxml--DEGs_network
Caption: underlying CRC (Figure 5). The most important hub nodes in each network presented in **Table 4**  The Most Important Hub Nodes in Network Created by Transcriptomic and Genomic SignaturesLabelMYCBCL2L1DNMT3BRBFOX1GNASASXL1FLT3POLR2AEZH2

Genes (9): APC, CREBBP, CTNNB1, EP300, FBXW7, MTOR, SMAD4, SMARCA4, TP53
Column: APJCP-21-3539.nxml--Unnamed_3

Genes (9): ASXL1, BCL2L1, DNMT3B, EZH2, FLT3, GNAS, MYC, POLR2A, RBFOX1
Column: APJCP-21-3539.nxml--Unnamed_6

Paper: PMC8046321
